Source: Rummagene, which extracts columns of genes from supplementary tables. Genes are given as human symbols even where the study used another organism, and not in the table's order.

Genes (9): FANCI, TYMS, RLBP1, POLG, CETN1, COLEC12, ENOSF1, ABHD2, CLUL1
Column: pone.0194321.s006.xlsx-Tabelle1-S6_Table_Mouse_phenotype_lookups_MGI_data_for_the_candidate_genes_at_the_two_additional_AMD_regions
Caption: **S6 Table**  Mouse phenotype lookups (MGI data) for the candidate genes at the two additional AMD regions.(XLSX)  Click here for additional data file

Genes (22): CNN2, TRPM3, COL8A1, VEGFA, CFH, CFI, ACAD10, CIMIP1, SLC16A8, TGFBR1, APOE, ARHGAP21, ABCA1, CETP, RAD51B, COL4A3, TNFRSF10A, C3, MMP9, B3GLCT, LIPC, C9
Column: pone.0194321.s001.xlsx-Tabelle1-Unnamed_1; pone.0194321.s007.xlsx-Tabelle1-Unnamed_1
Caption: **S1 Table**  Age-specific AMD association results for the 34 lead variants from Fritsche et al.2016. Variants with significant difference between younger and older individuals (PAgediff < 0.05/34) are marked in bold and presented in Table 1.(XLSX)  Click here for additional data file

Paper: PMC5846797
